Paper: PMC11720059
Source: Rummagene, which extracts columns of genes from supplementary tables. Genes are given as human symbols even where the study used another organism, and not in the table's order.

Column: ijms-26-00205.nxml-Table_1-Gene_Symbol
Genes (10): AK3, CEP43, GFM1, INO80E, LOC730098, PTPN18, SLC46A1, TEDC1, TMEM141, YKT6

Column: ijms-26-00205.nxml-Table_3-Gene_Symbol
Genes (29): BASP1, BTAF1, CAPZA1, CRLS1, CTBS, CYTH3, E2F6, GPR137B, HEXB, HIKESHI, LHFPL3, LOC728743, MAP4, MAP4K3, MTDH, NDUFAF4, NFX1, NRSN2, POM121, PPARD, PRKD3, QTMAN, RHBDD2, RNF185, RNF2, SELENOO, TCFL5, TMEM128, UGGT2

Column: ijms-26-00205.nxml-Table_4-Gene_Symbol
Genes (11): ABL2, CDH19, FCRLA, FMN1, GPR143, ITIH6, PMEL, POLR3G, SLC45A2, TBC1D16, TPX2
